Paper: PMC5528786
Source: Rummagene, which extracts columns of genes from supplementary tables. Genes are given as human symbols even where the study used another organism, and not in the table's order.

Column: MOL2-9-1528-s003.xlsx-Top_20_Diff_Exp_Genes-Gene_probe
Caption: Supplementary data  Click here for additional data file
Genes (20): VGLL1, ROPN1B, SCRG1, ITM2A, OGN, MFAP4, CCL19, ROPN1, PTGDS, ABI3BP, ELF5, LEMD1, CXCL14, GABBR2, TFF3, ADH1C, S100A1, PROM1, ANKRD30A, GSTA1

Column: MOL2-9-1528-s003.xlsx-Sequenced_Genes-Genes
Caption: Supplementary data  Click here for additional data file
Genes (22): CHEK2, SMG1, BRCA1, PRKCG, ABL1, PIK3CA, ATM, CAMK1, DDR1, CSNK1D, EGFR, PALB2, CSNK1E, CDK7, ATR, MLH1, BRCA2, PRKDC, TP53, FANCL, HAUS3, CHEK1
